Paper: PMC10870525
Gene lists read by software from the paper's tables and supplementary files (Rummagene). Names were converted to human gene symbols, whatever the organism studied; row order is not kept.

Column: 12967_2023_4688_MOESM2_ESM.xlsx-Table_S1-Supplementary_Table_1_Benign_Malignant_Epithelial_Functional_Signature_Genes
Genes (237): OCLN, VPS13A, PPL, FN1, SH3YL1, CEP170, SPDEF, ITGB6, SPARC, AKAP12, IL10RA, CEACAM6, FGL2, JCAD, LGALS1, NAP1L3, PRR15L, PTGDS, ERBB2, CXCR4, PLXNC1, MEOX2, MPDZ, VCAN, HEG1, FSTL1, SLC37A1, MISP, KRT19, EMP3, CDC50B, DSC2, MYO1D, ISLR, AP1M2, BMP7, CEACAM5, GIMAP6, MS4A4A, SPINT1, VIM, CYP1B1, CD46, ARHGDIB, PALM2AKAP2, CCL8, SAMSN1, SORD, SOX9, VIT, SERPINF1, CLDN7, CDK14, TPM2, IGF1, ENPP2, ZCCHC24, CD24, TGFB2, MUC1, EPHA1, ELF3, BCAS1, BAG2, ARAP2, TSPAN1, AHNAK, SLC35A3, DPT, AREG, CLIC4, GZMK, BICC1, PTX3, C1S, FERMT2, OVOL2, MS4A6A, SFRP1, CGN, CDS1, FGFR3, PDGFC, KRT7, FBN1, FBLN1, ECM2, CD163, ITM2A, RTN4, VAMP8, ITGB4, ERBB3, QKI, PRSS8, GREM1, PTK6, SERPING1, MFAP4, ZFPM2, ARHGAP32, FLI1, PLS1, F11R, SLC44A4, SH2B3, COL1A1, TJP2, PLEKHO1, CLDN4, GRHL2, CDH1, SNAI1, COL6A1, IL1RN, PPP3R1, ADAP1, SYNE1, ADAM15, OLFML2B, CXCL12, MYLK, CLEC2B, CTSH, TMC6, AGR2, BGN, SDC4, HDHD3, EVPL, NR3C1, CSF2RB, MMP2, LAD1, EPS8L1, ZEB2, CDH2, DCN, CTSK, MYO5C, RUNX1T1, FXYD6, CAV1, LLGL2, TNS1, PTPRC, COL5A2, WNT5A, TOM1L1, EPN3, FBP1, CYB561, S100A14, CHRDL1, HGF, CALD1, BNC2, TMPRSS4, VAV3, SLPI, FAP, GDF15, JAM2, VSIG4, PTGIS, GIMAP4, TCF4, TACSTD2, SLIT2, RAB25, IRF6, ANGPTL2, KCNJ8, VCAM1, ALOX5, SFRP2, ADGRG1, GALNT7, SRGN, TMPRSS2, CLDN3, WWTR1, SNAI2, CXCL13, FUT3, DESI1, SCNN1A, MRC1, GLYR1, PMP22, DPYSL3, RBM47, JAM3, MAF, CRISPLD2, TNFSF13, SH2D3A, POPDC3, HIF1A, EPCAM, DENND5A, CEACAM1, CBLC, EVI2A, SACS, PYCARD, LOX, CDH11, ST14, OAS1, LOXL2, CAVIN1, SPARCL1, ERMP1, CD2AP, B3GNT3, COL6A2, WIPF1, DDR2, LY96, FAM174B, TJP3, CKMT1A, LHFPL6, ZEB1, CXADR, TNC, SERINC5, P3H1, ASPN, AKT3, SERPINE1, PCOLCE, TWIST1, PPFIBP2, FHL1, ESRP1

Column: 12967_2023_4688_MOESM2_ESM.xlsx-Table_S1-Unnamed_1
Genes (17): JAG1, EGFR, PKN1, RAC1, ROCK1, CALD1, NODAL, TACSTD2, SORD, SRPX2, ITGB1, VIM, PDGFRB, ITGB4, FN1, TGFB1, STAT3

Column: 12967_2023_4688_MOESM2_ESM.xlsx-Table_S4-Supplementary_Table_4_Specific_Cell_Type_Signature_Genes
Genes (7): SPP1, RGCC, CD163, ARID5B, CD68, CSF1R, GDF15
